Source: Rummagene, which extracts columns of genes from supplementary tables. Genes are given as human symbols even where the study used another organism, and not in the table's order.

Genes (317): AANAT ACACA ACACB ACADL ACADM ACADS ACHE ACLY ACO1 ACO2 ACOX1 ACOX2 ACOX3 ACSL1 ACSL3 ACSL4 ACSL5 ACSL6 ADH1A ADH1B ADH1C ADH4 ADH5 ADH6 ADH7 ADK AKR1B1 ALAS1 ALAS2 ALDH1A1 ALDH1A2 ALDH1A3 ALDH1B1 ALDH2 ALDH3A1 ALDH3A2 ALDH7A1 ALDH9A1 ALOX5 AMD1 APRT ASS1 B4GALT1 B4GALT2 BCKDHA BCKDHB BCKDK CAD CBS CEL CHAT CHKA CHKB COX4I1 COX4I2 COX5A COX5B COX6A1 COX6A2 COX6B1 COX6B2 COX6C COX7A1 COX7A2 COX7B COX7B2 COX7C COX8A COX8C CPOX CPS1 CPT1A CSAD CTH CTPS1 CTPS2 CYP11A1 CYP17A1 CYP19A1 CYP1A1 CYP1A2 CYP1B1 CYP2A13 CYP2A6 CYP2A7 CYP2B6 CYP2C18 CYP2C19 CYP2C8 CYP2C9 CYP2D6 CYP2E1 CYP2F1 CYP2J2 CYP2S1 CYP3A4 CYP3A43 CYP3A5 CYP4B1 CYP4X1 CYP4Z1 CYP7A1 DBT DCK DDC DHODH DLAT DLD DPYD DTYMK EHHADH FADS2 FASN FBP1 FBP2 G6PC1 G6PC2 G6PC3 G6PD GAD1 GAD2 GATM GCH1 GCK GCLC GCLM GFPT1 GFPT2 GGT1 GGT5 GGT6 GGT7 GNE GPAM GPAT2 GPD1 GPD2 GSTA1 GSTA2 GSTA3 GSTA4 GSTA5 GSTK1 GSTM1 GSTM2 GSTM3 GSTM4 GSTM5 GSTO1 GSTO2 GSTP1 GSTT1 GSTT2 GSTZ1 GYS1 GYS2 H6PD HADH HDC HK1 HK2 HK3 HMGCR HMGCS1 HMGCS2 HMOX1 HMOX2 HSD17B10 HSD17B4 HSD3B1 HSD3B2 IMPDH1 IMPDH2 ISYNA1 JMJD7-PLA2G4B KMO LALBA LPCAT1 LPCAT2 LPL LTA4H LTC4S MAN1A1 MAN1B1 MAN2A1 MAN2A2 MAN2B1 MAN2B2 MAN2C1 MAT1A MAT2B MDH1 MDH2 MGST1 MGST2 MGST3 MTHFR NAT1 NAT2 NMNAT1 NMNAT2 NMNAT3 NOS1 NOS2 NOS3 NT5C NT5C1A NT5C1B NT5C2 NT5C3A NT5C3B NT5DC1 NT5DC2 NT5DC3 NT5DC4 NT5E NT5M ODC1 OGDH PAH PANK1 PANK2 PANK3 PANK4 PCK1 PCYT1A PCYT1B PCYT2 PDHA1 PDHA2 PDHB PDHX PDK1 PDK2 PDK3 PDK4 PDP1 PDP2 PDPR PFKL PFKM PFKP PIK3C3 PIKFYVE PIP4K2A PIP4K2B PIP4K2C PIP5K1A PIP5K1B PIP5K1C PKLR PKM PLA2G10 PLA2G12A PLA2G12B PLA2G1B PLA2G2A PLA2G2D PLA2G2E PLA2G2F PLA2G3 PLA2G4A PLA2G4B PLA2G5 PLA2G6 PLPP1 PLPP2 PLPP3 PNPO PPAT PRPS1 PRPS2 PTGS1 PTGS2 PTS PYGB PYGL PYGM RRM1 RRM2 RRM2B SAT1 SAT2 SCD SCD5 SLC27A5 SOAT1 SOAT2 SPTLC1 SPTLC2 SPTLC3 SPTSSA SPTSSB SQLE SRM STS SUCLA2 SULF1 SULF2 TAT TDO2 TH TK1 TK2 TKT TPH1 TPH2 TYMP TYMS TYR UCK1 UCK2 UGDH UGT1A1 UGT1A4 UROS XDH
Column: 40170_2017_168_MOESM6_ESM.xlsx-Sheet1-siRNA
Caption: in TNBC cells treated with a TKI vs vehicle alone (see Methods, Additional file **6**)  Drug response and sensitivity index for siRNA treatment of triple-negative breast cancer (TNBC) cell lines.. (XLSX 128 kb)

Genes (322): AANAT ACACA ACACB ACADL ACADM ACADS ACHE ACLY ACO1 ACO2 ACOX1 ACOX2 ACOX3 ACSL1 ACSL3 ACSL4 ACSL5 ACSL6 ADH1A ADH1B ADH1C ADH4 ADH5 ADH6 ADH7 ADK AKR1B1 ALAS1 ALAS2 ALDH1A1 ALDH1A2 ALDH1A3 ALDH1B1 ALDH2 ALDH3A1 ALDH3A2 ALDH7A1 ALDH9A1 ALOX5 AMD1 APRT ASS1 B4GALT1 B4GALT2 BCKDHA BCKDHB BCKDK CAD CBS CEL CHAT CHKA CHKB COX4I1 COX4I2 COX5A COX5B COX6A1 COX6A2 COX6B1 COX6B2 COX6C COX7A1 COX7A2 COX7B COX7B2 COX7C COX8A COX8C CPOX CPS1 CPT1A CSAD CTH CTPS1 CTPS2 CYP11A1 CYP17A1 CYP19A1 CYP1A1 CYP1A2 CYP1B1 CYP2A13 CYP2A6 CYP2A7 CYP2B6 CYP2C18 CYP2C19 CYP2C8 CYP2C9 CYP2D6 CYP2E1 CYP2F1 CYP2J2 CYP2S1 CYP3A4 CYP3A43 CYP3A5 CYP4B1 CYP4X1 CYP4Z1 CYP7A1 DBT DCK DDC DHODH DLAT DLD DPYD DTYMK EHHADH FADS2 FASN FBP1 FBP2 G6PC1 G6PC2 G6PC3 G6PD GAD1 GAD2 GATM GCH1 GCK GCLC GCLM GFPT1 GFPT2 GGT1 GGT5 GGT6 GGT7 GNE GPAM GPAT2 GPD1 GPD2 GSTA1 GSTA2 GSTA3 GSTA4 GSTA5 GSTK1 GSTM1 GSTM2 GSTM3 GSTM4 GSTM5 GSTO1 GSTO2 GSTP1 GSTT1 GSTT2 GSTZ1 GYS1 GYS2 H6PD HADH HDC HK1 HK2 HK3 HMGCR HMGCS1 HMGCS2 HMOX1 HMOX2 HSD17B10 HSD17B4 HSD3B1 HSD3B2 IMPDH1 IMPDH2 ISYNA1 JMJD7-PLA2G4B KMO LALBA LPCAT1 LPCAT2 LPL LTA4H LTC4S MAN1A1 MAN1B1 MAN2A1 MAN2A2 MAN2B1 MAN2B2 MAN2C1 MAT1A MAT2B MDH1 MDH2 MGST1 MGST2 MGST3 MTHFR NAT1 NAT2 NMNAT1 NMNAT2 NMNAT3 NOS1 NOS2 NOS3 NT5C NT5C1A NT5C1B NT5C2 NT5C3A NT5C3B NT5DC1 NT5DC2 NT5DC3 NT5DC4 NT5E NT5M ODC1 OGDH PAH PANK1 PANK2 PANK3 PANK4 PCK1 PCK2 PCYT1A PCYT1B PCYT2 PDHA1 PDHA2 PDHB PDHX PDK1 PDK2 PDK3 PDK4 PDP1 PDP2 PDPR PFKFB1 PFKFB2 PFKFB3 PFKFB4 PFKL PFKM PFKP PIK3C3 PIKFYVE PIP4K2A PIP4K2B PIP4K2C PIP5K1A PIP5K1B PIP5K1C PKLR PKM PLA2G10 PLA2G12A PLA2G12B PLA2G1B PLA2G2A PLA2G2D PLA2G2E PLA2G2F PLA2G3 PLA2G4A PLA2G4B PLA2G5 PLA2G6 PLPP1 PLPP2 PLPP3 PNPO PPAT PRPS1 PRPS2 PTGS1 PTGS2 PTS PYGB PYGL PYGM RRM1 RRM2 RRM2B SAT1 SAT2 SCD SCD5 SLC27A5 SOAT1 SOAT2 SPTLC1 SPTLC2 SPTLC3 SPTSSA SPTSSB SQLE SRM STS SUCLA2 SULF1 SULF2 TAT TDO2 TH TK1 TK2 TKT TPH1 TPH2 TYMP TYMS TYR UCK1 UCK2 UGDH UGT1A1 UGT1A4 UROS XDH
Column: 40170_2017_168_MOESM1_ESM.xlsx-Flexiplate_100_pmol_SO_2894091-NCBI_gene_symbol
Caption: All small interfering RNAs (siRNAs) were from Qiagen (Additional file **1**)  Genes targeted and siRNA sequences used in siRNA screen. (XLSX 57 kb)

Genes (146): AANAT ACADM ACADS ACHE ACO1 ACO2 ACSL1 ACSL3 ACSL4 ACSL6 ADH1A ADH1B ALAS2 ALDH1A1 ALDH1A2 ALDH1A3 ALDH7A1 APRT B4GALT2 BCKDHA BCKDHB BCKDK CYP2A6 CYP2C19 CYP2C9 CYP2E1 CYP2F1 CYP2J2 CYP3A5 CYP7A1 DBT DDC DPYD EHHADH FADS2 FASN FBP1 GAD1 GATM GCH1 GCLC GCLM GFPT1 GGT5 GGT6 GPAT2 GPD2 GSTA1 GSTA3 GSTA4 GSTA5 GSTK1 GSTM4 GSTM5 GSTO1 GSTO2 GSTP1 GSTT2 GSTZ1 GYS2 H6PD HADH HK2 HK3 HMGCR HMGCS1 HMGCS2 HSD17B10 HSD3B1 IMPDH1 ISYNA1 JMJD7-PLA2G4B KMO LALBA MAN2A2 MAT1A MAT2B MDH1 MDH2 MGST3 NAT1 NAT2 NMNAT2 NMNAT3 NOS1 NOS3 NT5C NT5C3A NT5C3B NT5DC1 NT5DC3 NT5DC4 NT5M OGDH PANK1 PANK4 PCK1 PCK2 PCYT1A PCYT2 PDHA1 PFKFB1 PFKFB3 PFKFB4 PIKFYVE PIP5K1A PIP5K1B PIP5K1C PLA2G12A PLA2G2D PLA2G2E PLA2G2F PLA2G4A PLA2G4B PLA2G6 PLPP1 PLPP2 PLPP3 PRPS1 PTS PYGL RRM1 RRM2 RRM2B SAT1 SCD5 SLC27A5 SOAT1 SOAT2 SPTLC2 SPTLC3 SPTSSB SQLE STS SULF1 TDO2 TK2 TPH1 TPH2 TYMP TYMS TYR UCK1 UCK2 UGDH UGT1A1
Column: 40170_2017_168_MOESM8_ESM.xlsx-Sheet1-Unnamed_2
Caption: Regulation databases. This compliment of enzymes was divided into 11 major metabolic categories representing **8**  Top 10% scoring siRNAs in the siRNA screen for each condition. (XLSX 27 kb)

Genes (150): AANAT ACADM ACADS ACHE ACO1 ACO2 ACSL1 ACSL3 ACSL4 ACSL6 ADH1A ADH1B ALAS2 ALDH1A1 ALDH1A2 ALDH1A3 ALDH7A1 APRT B4GALT2 BCKDHA BCKDHB BCKDK COX5A COX5B COX6A1 COX6A2 COX7C COX8A CYP2A6 CYP2C19 CYP2C9 CYP2E1 CYP2F1 CYP2J2 CYP3A5 CYP7A1 DBT DDC DPYD EHHADH FADS2 FASN FBP1 GAD1 GATM GCH1 GCLC GCLM GFPT1 GGT5 GGT6 GPAT2 GPD2 GSTA1 GSTA3 GSTA4 GSTA5 GSTK1 GSTM4 GSTM5 GSTO1 GSTO2 GSTP1 GSTT2 GSTZ1 GYS2 H6PD HADH HK2 HK3 HMGCR HMGCS1 HMGCS2 HMOX2 HSD17B10 HSD3B1 IMPDH1 ISYNA1 JMJD7-PLA2G4B KMO LALBA MAN2A2 MAT1A MAT2B MDH1 MDH2 MGST3 NAT1 NAT2 NMNAT2 NMNAT3 NOS1 NOS3 NT5C NT5C3A NT5C3B NT5DC1 NT5DC3 NT5DC4 NT5M OGDH PANK1 PANK4 PCK1 PCK2 PCYT1A PCYT2 PDHA1 PIKFYVE PIP5K1A PIP5K1B PIP5K1C PLA2G12A PLA2G2D PLA2G2E PLA2G2F PLA2G4A PLA2G4B PLA2G6 PLPP1 PLPP2 PLPP3 PRPS1 PTS PYGL RRM1 RRM2 RRM2B SAT1 SCD5 SLC27A5 SOAT1 SOAT2 SPTLC2 SPTLC3 SPTSSB SQLE STS SULF1 TDO2 TK2 TPH1 TPH2 TYMP TYMS TYR UCK1 UCK2 UGDH UGT1A1
Column: 40170_2017_168_MOESM8_ESM.xlsx-Sheet1-Unnamed_4
Caption: Regulation databases. This compliment of enzymes was divided into 11 major metabolic categories representing **8**  Top 10% scoring siRNAs in the siRNA screen for each condition. (XLSX 27 kb)

Genes (317): AANAT ACACA ACACB ACADL ACADM ACADS ACHE ACLY ACO1 ACO2 ACOX1 ACOX2 ACOX3 ACSL1 ACSL3 ACSL4 ACSL5 ACSL6 ADH1A ADH1B ADH1C ADH4 ADH5 ADH6 ADH7 ADK AKR1B1 ALAD ALAS1 ALAS2 ALDH1A1 ALDH1A2 ALDH1A3 ALDH1B1 ALDH2 ALDH3A1 ALDH3A2 ALDH7A1 ALDH9A1 ALOX5 AMD1 APRT ASS1 B4GALT1 B4GALT2 BCKDHA BCKDHB BCKDK CAD CBS CEL CHAT CHKA CHKB COX4I1 COX4I2 COX5A COX5B COX6A1 COX6A2 COX6B1 COX6B2 COX6C COX7A1 COX7A2 COX7B COX7B2 COX7C COX8A COX8C CPOX CPS1 CPT1A CSAD CTH CTPS1 CTPS2 CYP11A1 CYP17A1 CYP19A1 CYP1A1 CYP1A2 CYP1B1 CYP2A13 CYP2A6 CYP2A7 CYP2B6 CYP2C18 CYP2C19 CYP2C8 CYP2C9 CYP2D6 CYP2E1 CYP2F1 CYP2J2 CYP2S1 CYP3A4 CYP3A43 CYP3A5 CYP4B1 CYP4X1 CYP4Z1 CYP7A1 DBT DCK DDC DHODH DLAT DLD DPYD DTYMK EHHADH FADS2 FASN FBP1 FBP2 G6PC1 G6PC2 G6PC3 G6PD GAD1 GAD2 GATM GCH1 GCK GCLC GCLM GFPT1 GFPT2 GGT1 GGT5 GGT6 GGT7 GNE GPAM GPAT2 GPD2 GSTA1 GSTA2 GSTA3 GSTA4 GSTA5 GSTK1 GSTM1 GSTM2 GSTM3 GSTM4 GSTM5 GSTO1 GSTO2 GSTP1 GSTT1 GSTT2 GSTZ1 GYS1 GYS2 H6PD HADH HDC HK1 HK2 HK3 HMGCR HMGCS1 HMGCS2 HMOX1 HMOX2 HSD17B10 HSD17B4 HSD3B1 HSD3B2 IMPDH1 IMPDH2 ISYNA1 JMJD7-PLA2G4B KMO LALBA LPCAT1 LPCAT2 LPL LTA4H LTC4S MAN1A1 MAN1B1 MAN2A1 MAN2A2 MAN2B1 MAN2B2 MAN2C1 MAT1A MAT2B MDH1 MDH2 MGST1 MGST2 MGST3 MTHFR NAT1 NAT2 NMNAT1 NMNAT2 NMNAT3 NOS1 NOS2 NOS3 NT5C NT5C1A NT5C1B NT5C2 NT5C3A NT5C3B NT5DC1 NT5DC2 NT5DC3 NT5DC4 NT5E NT5M ODC1 OGDH PAH PANK1 PANK2 PANK3 PANK4 PCK1 PCK2 PCYT1A PCYT1B PCYT2 PDHA1 PDHA2 PDHB PDHX PDK1 PDK2 PDK3 PDK4 PDP1 PDP2 PDPR PFKL PFKM PFKP PIK3C3 PIKFYVE PIP4K2A PIP4K2B PIP4K2C PIP5K1A PIP5K1B PIP5K1C PKLR PKM PLA2G10 PLA2G12A PLA2G12B PLA2G1B PLA2G2A PLA2G2D PLA2G2E PLA2G2F PLA2G3 PLA2G4A PLA2G4B PLA2G5 PLA2G6 PLPP1 PLPP2 PLPP3 PNPO PPAT PRPS1 PRPS2 PTGS1 PTGS2 PTS PYGB PYGL PYGM RRM1 RRM2 RRM2B SAT1 SAT2 SCD SCD5 SLC27A5 SOAT1 SOAT2 SPTLC1 SPTLC2 SPTLC3 SPTSSA SPTSSB SQLE STS SUCLA2 SULF1 SULF2 TAT TDO2 TH TK1 TK2 TKT TPH1 TPH2 TYMP TYMS TYR UCK1 UCK2 UGDH UGT1A1 UGT1A4 UROS XDH
Column: 40170_2017_168_MOESM3_ESM.xlsx-Sheet1-Table_S1_Genes_gene_function_metabolic_pathways_and_metabolic_categories_targeted_in_the_siRNA_screen
Caption: according to KEGG. Genes and metabolic categories and pathways are provided in Additional file **3**  Genes and metabolic categories and pathways used in siRNA screen. Rate-limiting enzymes were collated through KEGG annotation (http://www.genome.jp/kegg/), the Rate-Limiting Enzyme Regulation Database (http://rle.cbi.pku.edu.cn/home.cgi, [51]), and literature searches and categorized according to KEGG. (XLSX 25 kb)

Paper: PMC5568171
